Source: Rummagene, which extracts columns of genes from supplementary tables. Genes are given as human symbols even where the study used another organism, and not in the table's order.

Genes (34): BDNF CCL1 CCL11 CCL13 CCL17 CCL19 CCL2 CCL26 CCL27 CCL3 CCL4 CCL7 CRP CXCL10 CXCL11 FGF2 ICAM1 IL10 IL11 IL13 IL15 IL17A IL18 IL2 IL4 IL5 IL6 IL7 MIF SERPINF1 TIMP1 VEGFA VEGFC VEGFD
Column: life-13-00118.nxml--Abbreviation
Caption: profiles are variable, and the lack of consistency in the data warrants further study (**Table A1**)  Abbreviations and the corresponding full form of the biomarkers examined in the present work or in the literature cited in Table A2BDNFCCL1CCL2CCL3CCL4CCL7CCL11CCL13CCL19CCL26CRPCTACKCXCL9 (MIG)CXCL10CXCL11CXLC5G-CSFGM-CSFGROFGF-2Flt-1ICAM-1IFN-α2IFN-γIL-1αIL-1βIL-1RAIL-2IL-4IL-5IL-6IL-7IL-8IL-10IL-11IL-12IL12-p40IL-13IL-15IL-16IL-17AIL-18IP-10MCP-1MCP-3MDCMIFMIP-1αMIP-1βPDGFPDGF-AAPDGF-ABPEDFSAAsCD137SDF-1αsFASTARCTGF-αTGF-β1TGF-β2TGF-β3Tie2TIMP-1TIMP-2TNF-αTNF-βVCAM-1VEGFVEGFAVEGFCVEGFD

Paper: PMC9862737
